Paper: PMC7376903
Source: Rummagene, which extracts columns of genes from supplementary tables. Genes are given as human symbols even where the study used another organism, and not in the table's order.

Column: 13104_2020_5194_MOESM2_ESM.xlsx-Variants-SYMBOL
Caption: identified 83 putative somatic variants, with an average of 7 mutations per case (range **2**)  Additional file 2: Table S2. Variants detected by exome sequencing
Genes (77): STOX2, KCNJ16, DNAH9, NEFH, ATAD3B, OR5P2, AADACL3, RIPOR1, ADGRG4, ERVW-1, ATP6V1E2, RBPJ, GLYCTK, ALS2CL, EPS15L1, PCDHB10, DTD2, SLC6A4, HECW2, PSMD3, KDM4A, KLK4, MAGEA10, KMT2D, TFB2M, DUOX1, INTS6L, OLFML2A, BCR, NLRP12, BEND4, CCDC85A, DMD, NLGN4X, PROSER3, TMEM79, R3HDM4, ABRACL, PIGW, ETNK1, RAD17, PRLR, KLK14, OTOA, SETD2, JAKMIP1, UBXN6, PABPC1, CEP350, PNPLA2, MPP1, PCMTD1, DLX6, KDM5C, DYNC1H1, NUAK1, MAGT1, SF1, NBPF6, SRRT, STAB2, VMAC, RXRG, SIPA1L3, GRIN2A, TRPV3, KCNH6, CROCC, MTG1, ARRDC3, ANKRD27, MYO6, DIRAS1, DGAT2, PRKRA, MBOAT1, CDC5L

Column: 13104_2020_Article_5194.nxml--Gene
Caption: with CNAs, and two cystadenofibromas and one cystadenoma with no CNAs. Exome sequencing identified 8**3**  Validated exome variantsPNPLA2R3HDM4HECW2PRLRGRIN2AUBXN6SIPA1L3DMDSETD2KDM4ADLX6SRRTDYNC1H1OTOAKMT2DDNAH9KLK14NLRP12NLGN4XMAGT1
Genes (20): KDM4A, SIPA1L3, KLK14, UBXN6, SETD2, R3HDM4, DLX6, DMD, GRIN2A, MAGT1, NLGN4X, PRLR, DYNC1H1, HECW2, SRRT, DNAH9, KMT2D, PNPLA2, OTOA, NLRP12
